Paper: PMC5351715
Source: Rummagene, which extracts columns of genes from supplementary tables. Genes are given as human symbols even where the study used another organism, and not in the table's order.

Column: fsoa-03-160.nxml-Table_1-Gene_symbol
Caption: 2. SORL1 meets the threshold of ≥ 0.25 < 0.75 for a supra-pressuromodulated gene (**Table 2**)  Final episodic sub-episode block sums split-integrated weighted average-averaged gene overexpression tropy quotient (esebssiwaagoTQ) per gene categorySORL1PDPNBTG1HAPLN1MRC1ACPPTGFAPHLPP1SELECDH11ZCCHC2S100A2PRR3IFI27S100A14ABCB1FOXP2DMD
Genes (17): ACP3 PRR3 TGFA CDH11 S100A14 HAPLN1 FOXP2 BTG1 MRC1 SORL1 DMD S100A2 SELE IFI27 PDPN ABCB1 PHLPP1

Column: fsoa-03-160.nxml-Table_2-Gene_symbol
Genes (18): DMD ZCCHC2 FOXP2 ABCB1 TGFA HAPLN1 S100A2 CDH11 ACP3 IFI27 BTG1 S100A14 SELE PHLPP1 PRR3 SORL1 PDPN MRC1
